Paper: PMC5960686
Source: Rummagene, which extracts columns of genes from supplementary tables. Genes are given as human symbols even where the study used another organism, and not in the table's order.

Column: fimmu-09-00636.nxml--Gene
Caption: with more functional variants because of a larger scanned region in CVID patients. Table **9**  Common variable immunodeficiency (CVID) genes with an excess of patients harboring rare functional genetic variants in patients compared to controlsPIK3CDICOSLGTNFRSF13BPIK3R1CD84PRKCD
Genes (6): PIK3R1 PIK3CD ICOSLG PRKCD TNFRSF13B CD84

Column: fimmu-09-00636.nxml--Genes_0_1_filtered
Genes (6): ACOT4 FAM186B PKHD1L1 PRSS16 PENK ADGRB1

Column: fimmu-09-00636.nxml--CVID_gene
Genes (8): PRKCD PIK3CD NFKB1 PIK3R1 STAT1 DOCK8 CR2 RAD50

Column: fimmu-09-00636.nxml--Interacting_protein
Genes (10): FGFR4 NBN CDC42 RALY FHOD1 RUNX2 TYK2 AXL FGFR3 NCOR2
